Gene lists read by software from the paper's tables and supplementary files (Rummagene). Names were converted to human gene symbols, whatever the organism studied; row order is not kept.

Genes (9): PDLIM7, MME, TNFRSF8, CR2, CD8A, POU2F2, CD4, FUT4, PAX5
Column: v1.xml-Table_4-Neoplastic_T-cell_phenotype

Paper: PMC3654051
